Paper: PMC11053249
Source: Rummagene, which extracts columns of genes from supplementary tables. Genes are given as human symbols even where the study used another organism, and not in the table's order.

Column: CNS-30-e14735.nxml-TABLE_1-mRNAs
Genes (8): CCL2, CLCN6, FOXO3, FOXP1, MEF2C, SOCS1, SOCS2, SOX7
